Paper: PMC13581598 (part 5 of 15)
Gene lists read by software from the paper's tables and supplementary files (Rummagene). Names were converted to human gene symbols, whatever the organism studied; row order is not kept.

Column: 41586_2026_10877_MOESM15_ESM.xlsx-6mo_-_APM-Unnamed_62
Genes (65): ACTG1, ARID1B, ARL4C, ARL4D, ARX, ASAP1, BTG1, C11orf96, CCDC88A, CDCA7L, CHD7, DCLK2, DCX, DDX5, DLX1, DLX2, DLX5, DPYSL3, EEF1A1, GAD2, GLCCI1, GTF2I, H3-3A, H3-3B, HMGN2, KAT6B, LRRN3, MAP4K4, MEIS2, MT-ATP6, NNAT, NRXN3, PAX6, PEG10, PFN2, PNRC1, PPP1R14B, PTMS, RERE, RND3, ROBO2, RPL13A, RPL3, RPL7, RPS11, RPS19, RPS27L, RPS9, SCGN, SH3BGRL3, SLAIN1, SMARCD1, SMOC1, SNTG1, SOX11, SOX4, TAGLN3, TCF12, TCF4, TLE5, TMEM123, TMSB15A, TOX3, TUBB3, ZNF428

Column: 41586_2026_10877_MOESM15_ESM.xlsx-6mo_-_APM-Unnamed_70
Genes (387): ACAA1, ACAA2, ACTG1, ADAM9, ADGRG1, ADGRV1, ADH5, AKR7A2, ALDH6A1, ANXA5, APLP2, APOE, APRT, AQP4, ARLN, ATOX1, ATP1A2, ATP1B2, ATP5F1D, ATP5F1E, ATP6V0E1, ATRAID, AURKAIP1, B2M, BAALC, BAX, BCAN, BDH2, BEX3, BLVRB, BNIP3, BRI3, BST2, C12orf75, C19orf53, C1orf122, C1orf54, C3orf70, CA2, CALR, CALU, CANX, CBR1, CD63, CD81, CD9, CD99, CDK2AP1, CDO1, CEBPD, CHCHD10, CIB1, CKB, CLIC1, CLNS1A, CLU, CMBL, CNN3, COPRS, COPS9, COX4I1, COX6C, COXFA4, CPNE8, CREM, CRH, CRYAB, CRYL1, CSPG5, CST3, CSTB, CTSD, CTSL, CUTA, CYBA, CYSTM1, DAD1, DBI, DDT, DECR1, DNPH1, DPP7, ECHS1, ECI2, EEF1A1, EEF1D, EIF1, EMC2, EMC6, EMP3, ENO1, ETV1, EVA1C, EZR, F3, FABP5, FABP7, FAM107A, FAM181B, FBXO32, FERMT2, FIS1, FOS, FTH1, FTL, GABARAP, GABARAPL2, GAPDH, GCSH, GET3, GINM1, GLIPR2, GLO1, GLUD1, GLUL, GNAI2, GNG11, GNG12, GNG5, GNPDA1, GOLIM4, GPM6B, GPX4, GSTP1, GUK1, HACD3, HADHA, HADHB, HAP1, HAPLN1, HEPN1, HES1, HES5, HIGD1A, HIGD2A, HLA-A, HLA-B, HLA-C, HLA-E, HMGN3, HNMT, HOPX, HSBP1, HSPA5, HSPB1, HSPD1, HSPE1, HTRA1, ID4, IFI27L2, IFITM3, IGFBP2, IGFBP7, ILK, ITM2B, ITM2C, ITPRID2, JUNB, KRTCAP2, LAMP1, LAMP2, LAMTOR1, LAMTOR4, LAMTOR5, LAPTM4B, LDHB, LGALS1, LGALS3, LMO2, LRRC3B, MAGED2, MDK, METRN, METTL9, MIF, MLC1, MOXD1, MRPL57, MSRB2, MT-ATP6, MT-CO1, MT-CO2, MT-CO3, MT-CYB, MT-ND1, MT-ND2, MT-ND3, MT-ND5, MT-ND6, MT1E, MT1X, MT2A, MT3, MYL12A, MYL6, MYO10, NDRG2, NDUFA13, NDUFA7, NDUFAF3, NDUFAF8, NDUFB3, NDUFB5, NME2, NME4, NOVA1, NPC2, NTRK2, OST4, PCBD1, PDCD6, PDLIM2, PDLIM3, PDLIM4, PDLIM7, PEA15, PEG10, PFDN5, PFN1, PGLS, PHB1, PHPT1, PLAAT3, PLPP3, PLTP, PMP2, PMP22, PNKD, POLR2L, PON2, PPDPF, PPIB, PRDX3, PRDX6, PREX1, PRXL2A, PSAP, PSAT1, PSME1, PTGDS, PTH2R, PTN, PTPRA, PTPRZ1, QKI, QPRT, RAB13, RAB31, RAC1, RACK1, RCN1, REEP5, RETREG1, REXO2, RFX4, RGCC, RGS6, RHEB, RHOA, RHOC, ROMO1, RPL10A, RPL12, RPL13, RPL13A, RPL14, RPL15, RPL17, RPL18, RPL18A, RPL19, RPL21, RPL23A, RPL27, RPL27A, RPL28, RPL29, RPL3, RPL35, RPL36, RPL41, RPL5, RPL6, RPL7, RPL7A, RPL8, RPLP0, RPLP1, RPS10, RPS12, RPS14, RPS15, RPS15A, RPS16, RPS18, RPS19, RPS2, RPS20, RPS23, RPS24, RPS25, RPS26, RPS27, RPS27A, RPS27L, RPS28, RPS3A, RPS5, RPS6, RPS7, RPS9, S100A10, S100A16, S100B, SAT1, SCG2, SCRG1, SDCBP, SEC11A, SELENOK, SELENOW, SEPTIN2, SEPTIN7, SERF2, SERPINE2, SFRP1, SH3BGRL, SH3GLB1, SLC1A3, SLC25A3, SLC25A5, SLC25A6, SLCO1C1, SNX3, SOD1, SOX2, SOX9, SPAG16, SPARC, SPARCL1, SPART, SPATS2L, SPCS1, SPCS2, SPRY1, SPRY2, SPTSSA, SQSTM1, SRI, ST13, TAF10, TAGLN2, TCEA1, TCEAL9, TFPI, TGFB2, TGIF1, TIMP1, TIMP2, TJP1, TMA7, TMBIM4, TMBIM6, TMED10, TMEM134, TMEM158, TMEM47, TMEM9B, TNC, TOMM7, TP53I3, TPT1, TRAPPC2L, TSPAN3, TTYH1, UBA52, UBL5, UQCC2, UQCR11, UQCRB, VAT1L, VEGFB, VIM, ZEB1, ZFAND6, ZFP36L1, ZFP36L2

Column: 41586_2026_10877_MOESM15_ESM.xlsx-6mo_-_APM-Unnamed_78
Genes (389): ACAA1, ADD3, ADGRG1, ADH5, ALDH6A1, ANAPC11, ANXA5, APLP2, APOE, AQP4, ARL6IP1, ARLN, ASAH1, ATOX1, ATP1A2, ATP1B2, ATP5F1D, ATP5F1E, ATP5ME, ATP5MF, ATP6V0C, ATP6V0E1, ATP6V1G1, ATRAID, AURKAIP1, B2M, BAALC, BCAN, BEX3, BLVRB, BNIP3, BRI3, BSG, C12orf75, C18orf32, C19orf53, C1orf122, C1orf54, CALR, CALU, CANX, CARHSP1, CD59, CD63, CD81, CD9, CD99, CDK2AP1, CDO1, CEBPD, CHCHD10, CHCHD2, CHMP2A, CHPT1, CIB1, CKB, CLDND1, CLIC1, CLU, CNN3, COA4, COPE, COPRS, COPS9, COX4I1, COX6B1, COX6C, COX8A, COXFA4, CREM, CRH, CSPG5, CST3, CSTB, CTSL, CUTA, CYSTM1, DAD1, DBI, DBNDD2, DCXR, DDAH1, DDR1, DDT, DECR1, DKK3, DNER, DNPH1, DPP7, DYNLT1, ECI2, EDF1, EEF1A1, EEF1D, EIF1, ELOB, EMC2, EMC6, EMP3, ENO1, ERP29, ETV1, FABP5, FABP7, FAM181B, FAT1, FIS1, FOS, FTH1, FTL, GABARAP, GABARAPL2, GAPDH, GCSH, GINM1, GLIPR2, GLO1, GLUD1, GLUL, GNAI2, GNG11, GNG12, GNG5, GNPTG, GOLM1, GPM6B, GPX4, GSTM3, GSTP1, GTF3C6, GUK1, HACD3, HADHA, HADHB, HAP1, HES1, HIGD1A, HIGD2A, HLA-A, HLA-C, HMGN3, HOPX, HSBP1, HSD17B12, HSP90B1, HSPA5, HSPA8, HSPB1, HSPD1, HSPE1, HTRA1, ID4, IFI27L2, IFITM3, IGFBP2, ILK, ITGB1, ITM2B, ITM2C, KDELR1, KRTCAP2, KTN1, LAMP1, LAMP2, LAMTOR1, LAMTOR4, LAMTOR5, LAPTM4A, LAPTM4B, LDHB, LEPROT, LGALS1, LGALS3, LPIN2, LRPAP1, LRRC3B, LY6H, MARCKS, MDK, METRN, MGST3, MIF, MLC1, MRFAP1, MRPL57, MSRB2, MT-CO1, MT-CO2, MT-CYB, MT-ND1, MT-ND3, MT-ND5, MT1E, MT1X, MT2A, MT3, MYL12A, MYL6, MYO10, NDFIP1, NDRG2, NDRG4, NDUFA11, NDUFA13, NDUFA3, NDUFA7, NDUFAF8, NDUFB3, NDUFB4, NDUFB5, NDUFB7, NDUFC2, NDUFS8, NEDD8, NIPSNAP2, NME2, NME4, NOP10, NOVA1, NPC2, NR2F1, NTRK2, OAZ1, OST4, OSTC, PARK7, PCBD1, PDCD6, PDIA3, PDIA6, PDLIM2, PDLIM3, PDLIM4, PEA15, PEG10, PFDN5, PFN1, PGLS, PHPT1, PLAAT3, PLS3, PLTP, PMP2, PMP22, PNKD, POLR2J, POLR2L, POMP, PON2, PPDPF, PPIB, PRDX2, PRDX3, PRDX5, PRDX6, PREX1, PRXL2A, PSAP, PSAT1, PTGDS, PTN, PTPRA, PTPRZ1, QKI, QPRT, RAB13, RAB5C, RABAC1, RAC1, RACK1, RCN1, RCN2, REEP5, RER1, REXO2, RFX4, RGCC, RGS20, RHEB, RHOA, RHOC, RNASEK, ROMO1, RPL13, RPL15, RPL17, RPL19, RPL21, RPL23A, RPL27A, RPL28, RPL3, RPL35, RPL36, RPL41, RPLP1, RPS14, RPS15, RPS19, RPS2, RPS27L, RPS28, RPS6, RPS9, S100A10, S100A16, S100B, SAP18, SARAF, SAT1, SCD, SCG2, SCRG1, SDC3, SDCBP, SEC11A, SELENOK, SELENOW, SEMA6A, SEPTIN2, SEPTIN7, SERF2, SERPINE2, SFRP1, SH3BGRL, SH3BGRL3, SKP1, SLC1A3, SLC25A3, SLC25A5, SLC25A6, SLC4A4, SLCO1C1, SNX3, SOD1, SOX2, SPAG16, SPARC, SPARCL1, SPATS2L, SPCS1, SPCS2, SPRY1, SPRY2, SPTSSA, SQSTM1, SRI, SRP14, SSR3, ST13, TAGLN2, TCEA1, TCEAL9, TESC, TFPI, TIMP1, TIMP2, TJP1, TMA7, TMBIM6, TMED10, TMED9, TMEM134, TMEM147, TMEM158, TMEM9, TMEM9B, TNC, TOMM7, TPI1, TPT1, TRAPPC2L, TRMT112, TSPAN3, TTYH1, TUBB2B, UBB, UBL5, UQCC2, UQCR10, UQCR11, UQCRB, UQCRQ, VAT1L, VEGFB, VIM, YWHAE, ZEB1, ZFP36L1

Column: 41586_2026_10877_MOESM15_ESM.xlsx-6mo_-_APM-Unnamed_86
Genes (158): ABCA1, ACER3, ADAM9, ADAMTS6, ADGRG1, ADGRV1, ADRA1B, APC, APOE, AQP4, ARAP2, ARHGAP12, ARHGAP5, ASCL1, ATP1A2, B2M, BCAN, BHLHE40, BTG1, CALD1, CALU, CAMK2D, CCL2, CD63, CD81, CD9, CEBPD, CKB, CLU, CNN3, COL4A5, CPNE4, CPNE8, CREB5, CREM, CRYAB, CST3, CTSL, DBI, DENND5B, DYNC2H1, EEPD1, ESR2, EVA1C, F3, FAF2, FAM181B, FBXL7, FBXO32, FERMT2, FLNA, FOS, GAB1, GABRG3, GEM, GLI3, GLUL, GPM6B, GULP1, HES1, HMG20B, HOPX, HSPA5, HSPB1, ID2, ID4, IFT88, ILK, INPP1, ITM2C, ITPRID2, JUN, JUNB, KLHDC8A, KTN1, LGALS1, LGALS3, LIFR, LMO2, LRRC3B, LSAMP, MAGED2, MAGI1, MAGI2, MAML2, MAPK4, METRN, MOB3B, MOXD1, MYO10, MYO1E, NAPEPLD, NOTCH2, NPAS3, NTRK2, OSBPL6, P2RY14, PDE10A, PDE3A, PDLIM3, PEA15, PHLPP1, PKD2, PLCE1, PLPP3, PLTP, PMP2, PNRC1, PON2, PPP2CB, PRKG1, PSAP, PSAT1, PTGDS, PTH2R, PTN, PTPRZ1, QKI, RETREG1, RFX4, RGS20, RGS6, RPN2, S100B, SAMD4A, SASH1, SAT1, SCG2, SHROOM3, SIK3, SLC1A3, SLC3A2, SLCO1C1, SORCS1, SOX2, SOX6, SOX9, SPATA13, SPATA6, SPECC1, SQSTM1, STAT3, TGIF1, TIMP1, TJP1, TNC, TRIM9, TRPS1, TTYH1, UNC50, VAT1L, VIM, ZBTB20, ZEB1, ZFHX4, ZFP36L1, ZFP36L2, ZNF521

Column: 41586_2026_10877_MOESM15_ESM.xlsx-6mo_-_APM-Unnamed_94
Genes (354): ACSL3, ADAMTS6, ADH5, ANP32E, ANXA5, APRT, AQP4, ARHGAP42, ASAP1, ASCL1, ATP2B1, ATP5MC2, ATRAID, BAX, BCAN, BRD7, BSG, BTF3, C3orf70, CACNB2, CADM2, CALD1, CALR, CALU, CAMK2D, CASK, CBR1, CCDC80, CCND2, CD63, CD9, CD99, CDCA7L, CDH20, CDK2AP1, CDK6, CDKN3, CENPF, CENPK, CHCHD5, CHD7, CHST11, CHST9, CKB, CNN3, COL4A2, CPNE8, CSMD1, CST3, DBI, DCXR, DDR1, DECR1, DEK, DLL3, DLX1, DLX2, DNAJC15, DUT, EEF1A1, EEF1D, EEF1G, EEF2, EGFR, EIF3E, EIF3F, EIF3G, EIF4A1, ELOVL2, ENKUR, ENO1, EPN2, ETV1, FAM181B, FGFR1, FHIT, FOS, GAS1, GCSH, GLCCI1, GNB4, GNG11, GNG5, GPM6B, GRID2, GSTP1, GTF3C6, H2AZ1, H2AZ2, HAT1, HEPN1, HES5, HES6, HMGB1, HMGB2, HNRNPA1, HNRNPA2B1, HNRNPAB, HNRNPF, HNRNPH3, HOMER3, HOPX, HSP90B1, HSPA5, HSPD1, HSPE1, ID4, IGFBP2, ITGB1, ITGB8, ITPRID2, JAG1, KCNQ2, KIAA1958, LAMTOR1, LAPTM4B, LDHB, LDLRAD3, LGALS1, LGALS3, LHFPL3, LHFPL6, LIMA1, LMO2, LRRC17, LSM4, LSM7, MAML2, MAP3K1, MARCKS, MDK, METRN, MIMS2, MLEC, MOXD1, MT-ATP6, MT-CO1, MT-CO2, MT2A, MTUS1, MYO10, NACA, NASP, NCAM2, NDUFAF8, NES, NHP2, NKAIN4, NME2, NME4, NOP53, NOVA1, NPAS3, NPM1, NRIP1, NTRK2, NUCLEOLIN, NUDT5, NUSAP1, ODC1, OLIG1, P4HB, PABPC1, PAICS, PARP1, PCLAF, PDE4B, PDGFRA, PDIA3, PDIA6, PEG10, PFN1, PHB1, PHB2, PHLPP1, PHYHIPL, PLTP, PMP2, PON2, PPIA, PPIB, PPP1R14B, PRDX1, PRDX6, PRELID1, PRKDC, PTN, PTPRZ1, PTTG1, QKI, QPRT, RAB13, RAB31, RACK1, RAN, RANBP1, RCN1, RCN2, REEP3, REV3L, REXO2, RFX4, RGCC, RGS6, RHOA, RHOBTB3, RNASEH2C, RPL10, RPL10A, RPL11, RPL12, RPL13, RPL13A, RPL14, RPL15, RPL17, RPL18, RPL18A, RPL19, RPL21, RPL22, RPL22L1, RPL23, RPL23A, RPL24, RPL26, RPL27, RPL27A, RPL28, RPL29, RPL3, RPL30, RPL31, RPL32, RPL35, RPL35A, RPL36, RPL36A, RPL37, RPL37A, RPL4, RPL41, RPL5, RPL6, RPL7, RPL7A, RPL8, RPL9, RPLP0, RPLP1, RPLP2, RPN2, RPS11, RPS12, RPS14, RPS15, RPS15A, RPS16, RPS17, RPS18, RPS19, RPS2, RPS20, RPS23, RPS24, RPS25, RPS26, RPS27, RPS27A, RPS27L, RPS28, RPS29, RPS3, RPS3A, RPS4X, RPS4Y1, RPS5, RPS6, RPS7, RPS8, RPS9, RPSA, S100A10, S100A16, S100B, SALL3, SCAF11, SCRG1, SDC3, SEC11A, SEMA5A, SEPTIN2, SEPTIN7, SERF2, SERPINE2, SEZ6L, SH3D19, SLC1A3, SLC25A3, SLC25A5, SLC25A6, SLCO1C1, SMC2, SMC4, SMOC1, SNRPB, SNTG1, SOX2, SOX6, SOX9, SPART, SPATA6, SPECC1, SPRY1, SRI, SRSF3, SRSF7, STAT3, STIM2, SUB1, TAF10, TANC1, TEAD1, TGIF1, TIMM13, TIMP1, TJP1, TMBIM6, TMEM123, TMEM158, TMEM256, TNC, TP53I3, TPT1, TRIB2, TRIM44, TSPAN3, TTYH1, TUBA1B, TYMS, UBA52, UQCC2, VIM, WSCD1, WWTR1, YBX1, YBX3, ZEB1, ZFAND6, ZFP36L1, ZFP36L2, ZIC1, ZMAT3, ZNF521

Column: 41586_2026_10877_MOESM15_ESM.xlsx-6mo_-_APM-Unnamed_102
Genes (245): ANXA5, AP2S1, APOE, ATOX1, ATP5F1E, ATP5IF1, ATP5MC2, ATP5ME, ATP5MG, ATP5PD, ATP5PO, BAALC, BEX3, BRK1, BTF3, C19orf53, C1orf122, CAMK2N1, CCT3, CCT6A, CD63, CD99, CDK2AP1, CIAO2B, CLTA, CLU, CNN3, COX4I1, COX6A1, COX6B1, COX6C, COX7B, COX7C, COX8A, COXFA4, CUTA, DAD1, DBI, DDT, DLK1, DRAP1, DYNLRB1, EDF1, EEF1A1, EEF1B2, EEF1D, EEF1G, EIF1, EIF3K, EIF5A, ELOB, ENO1, FAU, FTH1, FTL, FXYD6, GABARAP, GADD45GIP1, GAPDH, GCSH, GNAS, GNG11, GNG5, GPX4, GSTP1, GUK1, HMGN2, HNRNPA1, HNRNPU, HSPE1, IGFBP2, ITM2B, KRT10, LGALS1, LSM4, LSM7, LY6H, MDK, METRN, MRPL41, MRPL51, MT-CO1, MT-CYB, MT-ND2, MT-ND4, MT-ND4L, MT-ND5, NACA, NDUFA11, NDUFA13, NDUFB11, NDUFB2, NDUFB4, NDUFB7, NDUFS6, NDUFS8, NHP2, NME1, NME2, NOVA1, NPM1, OAZ1, PARK7, PCSK1N, PDCD5, PEG10, PFDN5, PFN1, PHPT1, PPDPF, PPIA, PPIB, PRDX1, PRDX5, PRELID1, PSMA2, PSMA7, PSMB1, PSMB5, PSMB6, PSMD8, PTGDS, PTN, RAB11A, RACK1, RANBP1, RHOA, RPL10, RPL10A, RPL11, RPL12, RPL13, RPL13A, RPL14, RPL15, RPL17, RPL18, RPL18A, RPL19, RPL21, RPL22, RPL23, RPL23A, RPL26, RPL27, RPL27A, RPL28, RPL29, RPL3, RPL30, RPL31, RPL32, RPL34, RPL35, RPL35A, RPL36, RPL36A, RPL37, RPL37A, RPL38, RPL39, RPL41, RPL5, RPL6, RPL7, RPL7A, RPL8, RPL9, RPLP0, RPLP1, RPLP2, RPS10, RPS11, RPS12, RPS13, RPS14, RPS15, RPS15A, RPS16, RPS17, RPS18, RPS19, RPS2, RPS20, RPS23, RPS24, RPS25, RPS26, RPS27, RPS27A, RPS27L, RPS28, RPS29, RPS3, RPS3A, RPS4X, RPS5, RPS6, RPS7, RPS8, RPS9, RPSA, RTRAF, S100A16, S100A6, S100B, SEC11A, SELENOH, SELENOK, SELENOW, SERF2, SERPINE2, SKP1, SLC25A3, SLC25A5, SLC25A6, SNRPD2, SNX3, SPARCL1, SPATS2L, SRI, SRP9, SSBP1, SUB1, TBCA, TCEA1, TESC, TFPI, TFPI2, TIMP1, TMA7, TOMM5, TPI1, TPT1, TTYH1, UBA52, UBB, UBL5, UQCR11, UQCRB, UQCRQ, VIM, WDR83OS, YBX1, YWHAE

Column: 41586_2026_10877_MOESM15_ESM.xlsx-9mo_-_CDM4-Unnamed_6
Genes (112): ACTN2, ADGRB3, ADM, AK4, ANGPTL4, ANK2, ANKRD28, ARHGAP21, ARHGAP5, ARLN, ASPH, ATP1A2, BNIP3, BNIP3L, CABIN1, CADPS, CD9, CEBPD, CHPF, COL11A1, CPEB4, CROCC, DARS1, DDIT3, DDIT4, DOK5, DTNA, EEPD1, EGFR, EGLN1, EGLN3, EIF1, ENO1, ENO2, ERO1A, FAM162A, FBXL7, FNIP1, FTH1, FTL, GAPDH, GBE1, GOLGA4, GOLGA8A, GPC6, GPI, HERPUD1, HILPDA, HSPA9, IARS1, ID2, IGFBP2, IGFBP5, JAM2, KCTD16, KDM4C, LIMCH1, LMO4, LNPK, LRP1B, LSAMP, MAGI2, MDGA2, MIF, MT-ND5, MT1X, MT2A, MXI1, NAV2, NEGR1, NPAS3, NTM, P4HA1, PAM, PDK1, PFKFB3, PFKP, PGAM1, PGK1, PKM, PLCG2, PLOD2, PPP2R2B, PTGDS, PTN, PTPRZ1, RNMT, RORA, RPL41, SAP30, SCD, SDCBP, SEC61G, SLC16A1, SLC2A3, SLC3A2, SLC4A10, SLC7A11, SMYD3, SPIRE1, SQSTM1, TCEA1, TEX14, TNRC6A, TPI1, TRIM2, TRIM9, UNC5B, VEGFA, VIM, VKORC1, WSB1

Column: 41586_2026_10877_MOESM15_ESM.xlsx-9mo_-_CDM4-Unnamed_14
Genes (249): ABCA1, ABCC9, ACTN2, ADAMTS3, ADAMTS6, ADD3, ADGRB3, ADGRV1, AHCYL2, ANK2, ANKFN1, ANKRD28, APC, ARAP2, ARHGAP21, ARHGAP5, ARHGEF12, ARHGEF3, ASPH, ATP1A2, ATXN1, BAALC, BCKDHB, BHLHE40, BICD1, BMP2K, BMPR1A, BMPR1B, CA2, CACHD1, CAMK2D, CARMIL1, CCDC80, CCNL1, CHN1, CHSY3, CNKSR2, COL11A1, CPEB2, CPEB4, CREB5, CROCC, CST3, CTNNA2, CTNND2, DAAM2, DACH1, DGKB, DIP2B, DLG1, DLG2, DNER, DOCK3, DOCK7, DOK5, DPP10, DST, DTNA, EEPD1, EFTUD2, ELOVL5, EPHB1, ERBIN, EYA4, EZR, FAM135A, FAT1, FBXL7, FBXO32, FGFR1, FHIT, FMN2, FNDC3B, FNIP1, FUT9, FYN, GAB1, GAB2, GAREM1, GFAP, GLI3, GLIS3, GNA13, GOLGA4, GPC6, GPM6A, GPM6B, GPR158, GRIN2A, HMGCS1, HSPH1, ID2, INTS6, IRS2, ITPR2, KANK1, KAZN, KCNMA1, KCNN3, LIFR, LIMCH1, LPP, LRIG1, LRP1B, LRRC23, LRRC3B, LSAMP, LTBP1, LYST, MACF1, MAGI2, MAML2, MAP3K5, MAP4, MAST4, MDGA2, MED12L, MGAT4C, MKLN1, MLC1, MOXD1, MT-ATP6, MT-ATP8, MT-CO1, MT-CO3, MT-CYB, MT-ND1, MT-ND2, MT-ND3, MT-ND4, MT-ND4L, MT-ND5, MT3, MYO10, MYO6, NAALADL2, NALF1, NAMPT, NAV1, NAV2, NCAN, NCKAP5, NEGR1, NFAT5, NFIA, NKAIN3, NLGN1, NOTCH2, NPAS3, NRCAM, NRG3, NTM, NUFIP2, OGFRL1, OSBPL3, OSBPL6, OXR1, PAG1, PAM, PARD3B, PCDH7, PCDH9, PCSK5, PDE3A, PDE4B, PDE8A, PEAK1, PHYHIPL, PIK3C2A, PITPNC1, PLCE1, PLCG2, PLEKHG1, PLPP3, PMP2, PPP2R2B, PPP3CA, PRDM16, PREX2, PRKD1, PRKG1, PRKN, PRUNE2, PSAP, PSD3, PTPRM, PTPRZ1, QKI, RBPMS, REV3L, RFX3, RFX4, RGMA, RGS6, RORA, SAMD4A, SASH1, SCN1A, SEMA5A, SEMA6A, SHROOM3, SIK3, SIPA1L1, SLC1A2, SLC1A3, SLC2A3, SLC35F1, SLC4A10, SLC4A4, SLC7A11, SLCO1C1, SMARCA2, SMYD3, SORBS1, SORL1, SOX6, SPATA6, SPIRE1, SQSTM1, ST6GALNAC5, STK3, TANC2, TAOK3, TCF7L2, TEX14, TIMP3, TLE4, TMEM108, TMEM131, TMEM132B, TMEM135, TMEM163, TNC, TNIK, TNRC6A, TRIM9, TRPS1, UBR5, VAT1L, WSB1, WWOX, YAP1, ZBTB20, ZEB1, ZFAND5, ZFHX4, ZFP36L1, ZHX2, ZHX3

Column: 41586_2026_10877_MOESM15_ESM.xlsx-9mo_-_CDM4-Unnamed_22
Genes (173): ACACA, ACVR2A, ADCY2, ADGRB3, AKT3, ANK2, ANKRD6, ANKS1B, ARHGAP24, ARL15, ARL17B, ASCL1, AUTS2, BAZ2B, BMPR2, CACNA2D1, CADPS, CBFA2T2, CCND2, CCNY, CCSER1, CDH4, CECR2, CELF2, CLASP2, CLMP, CLSTN2, CNR1, CORO1C, CPE, CSRP2, DAAM1, DACH1, DLGAP1, DOK6, EGFR, ELAVL3, ELMO1, EOMES, EPHA3, EPHB1, ERC1, EXOC4, FBXL17, FBXO11, FGF13, FHOD3, FIGN, FMNL2, FOCAD, FRMD4A, FUT9, GADD45G, GPC6, GPM6A, GRAMD1B, GRIA3, HDAC9, IL1RAPL1, KALRN, KANSL1, KCNH7, KCNMB2, KCNQ3, KCTD16, KIF26B, KMT2C, LDB2, LDLRAD4, LMTK2, LNPK, LSAMP, MAGI2, MAP2, MAPK10, MARCHF1, MBD5, MED13L, MEIS2, MGAT4C, MLLT3, MMP16, MPPED2, MTCL1, NAALADL2, NALF1, NEDD4L, NKAIN3, NLGN1, NLGN4X, NR2F1, NRCAM, NRG3, NRXN1, NTM, OSBPL6, PAK1, PAK3, PBX1, PCCA, PCDH7, PDE1C, PGAP1, PID1, PIK3R3, PKIA, PLCB1, PLCB4, PLPPR1, PLXNA2, PLXNA4, POU2F1, POU3F2, POU3F3, PPP2R2B, PRAG1, PRKG1, PSD3, PTPRD, PTPRG, PTPRK, PTPRS, RAB8B, RASGRP1, RBPJ, RGS7, RNF130, ROBO2, RORA, SEMA3C, SEZ6L, SGIP1, SGMS1, SH3RF3, SLC1A2, SLC22A23, SLC24A3, SLC35F1, SLC8A1, SMARCA2, SOBP, SOX4, SOX5, SPIRE1, SPOCK1, SRGAP1, SRGAP3, SSBP2, SYNE2, TFDP2, TMEM108, TMEM158, TMEM178B, TMTC2, TNRC6B, TRIM13, TRIM2, TRIM9, TRIO, TTC28, UNC5D, USP3, ZBTB18, ZBTB20, ZEB1, ZFAND3, ZFHX4, ZHX2, ZHX3, ZMIZ1, ZNF292, ZNF804A, ZSWIM5

Column: 41586_2026_10877_MOESM15_ESM.xlsx-9mo_-_CDM4-Unnamed_30
Genes (60): AFF4, ANKHD1, ANKRD11, ARID4A, ARID4B, ARIH1, ASH1L, BCL2L14, BRWD1, CECR2, CGGBP1, CLASP2, CRLF3, DENND4C, DYRK1A, ELF2, EPC1, EXT1, FBXO11, FOXK2, GPR137C, IARS1, JMJD1C, KDM2A, KDM5B, KDM6A, KLHL28, KMT2A, KMT2C, KMT2E, MLLT10, MRTFA, NAA15, NFAT5, NOP58, NPEPPS, PAFAH1B1, PDXDC1, PLCG2, POLR2A, POU2F1, RAB11A, RBM39, RBPJ, REV3L, RLF, RNF111, SETD5, SLC60A2, SOS1, SREBF2, SRPK2, SSBP2, TAOK3, TEX14, TXNIP, USP15, WAC, XPO1, ZNF292

Column: 41586_2026_10877_MOESM15_ESM.xlsx-9mo_-_CDM4-Unnamed_38
Genes (162): ADARB2, ADGRB3, ADGRL3, AFF3, AGAP1, ANK3, ANKS1B, ANO4, ARPP21, ASTN2, ATRNL1, AUTS2, BACH2, BCL11B, C8orf34, CACNA1D, CACNA1E, CACNA2D3, CACNB4, CADM2, CADPS, CAMK4, CCSER1, CELF2, CELF4, CNTN5, CPEB3, CSMD1, CSRNP3, CTNND2, DAB1, DLG2, DLGAP1, DMD, DNM3, DOCK3, DOK6, DSCAM, EPHA5, ERBB4, ERC1, ERC2, EXOC6B, EXT1, FAT3, FGF12, FGF13, FGF14, FILIP1L, FLRT2, FMNL2, FRMD4A, FRMD4B, FRMPD4, GABRB2, GABRB3, GALNT13, GPHN, GRIA1, GRIA2, GRID2, GRIK2, GRIN2B, GRIP1, GRK3, HECW1, HIVEP3, KAZN, KCNMB2, KIRREL3, LDB2, LIMCH1, LMO3, LRRC7, LRRTM4, MACROD2, MARCHF3, MDGA2, MED13L, MEF2C, MLLT3, MSRA, MTSS1, MYCBP2, MYT1L, NAV2, NAV3, NBEA, NCAM2, NEGR1, NELL2, NETO2, NFIB, NKAIN2, NLGN1, NMNAT2, NRG3, NRXN1, NSG2, OPCML, PAK5, PBX1, PCLO, PDE1A, PDE4D, PHACTR1, PLCB1, PLCL2, PLEKHA5, PPFIA2, PPM1E, PPM1L, PPP3CA, PRKAR2B, PRKCA, PTPRD, PTPRN2, PTPRO, R3HDM1, RAB11A, RABGAP1L, RALYL, RAPGEF2, RASA1, RASAL2, RBFOX1, RBFOX2, RGS7, RIMS1, RIMS2, RIPOR2, ROBO1, RUNX1T1, SCGN, SDK1, SEMA3C, SEMA6D, SH3RF3, SHANK2, SHISA9, SLC60A2, SNAP91, SORBS2, SORCS3, SOX4, SOX5, SPOCK1, SRRM4, SSBP2, STMN2, SYT1, TANC2, TCF4, THSD7A, TMEFF2, TMEM108, TTC28, UNC79, WASF1, ZEB2, ZFPM2, ZNF536

Column: 41586_2026_10877_MOESM15_ESM.xlsx-9mo_-_CDM4-Unnamed_46
Genes (253): ADGRB3, AFAP1, AFF2, AFF3, AKT3, ANK3, ANKRD44, ANKS1B, APBA1, APP, ARK2C, ARL15, ARL17B, ARPP21, AUTS2, BACH2, BASP1, BCL11A, BEX1, BEX2, BHLHE22, CACNA1B, CACNA1E, CACNA2D1, CACNB4, CADM2, CAMK1D, CAMK4, CBFA2T2, CBLB, CCBE1, CCSER1, CDH4, CDKL5, CELF2, CLASP2, CLMP, CNKSR2, CNOT2, CNR1, CNTN3, CNTNAP2, CORO2B, CPE, CSRP2, CUX2, CYRIB, DAB1, DCC, DDIT4, DLG2, DLGAP1, DOCK4, DOK6, DOP1B, DPP6, DPY19L1, DPYD, DSCAM, EIF1B, ELAVL2, EML1, ENC1, ENOX1, EPHA3, EPHA4, EPHA5, EPHB1, ERC1, EXOC4, EXOC6B, EXT1, FGF13, FHOD3, FILIP1L, FMNL2, FNBP1L, FOCAD, FRMD4A, FRMD4B, FUT9, GABRB3, GAREM1, GNAI1, GPHN, GPM6A, GPR137C, GPR158, GRAMD1B, GRIA1, GRIA2, GRIA3, HDAC4, HECTD4, HECW1, HERC1, HIVEP2, HIVEP3, HS6ST3, HUNK, HYCC1, IL1RAPL1, IL7, JUN, KANSL1, KAZN, KCNIP4, KCNMB4, KCNQ3, KCTD16, KIAA1549L, LDLRAD4, LMO3, LMO4, LRRC7, LRRTM4, LSAMP, MACROD2, MAGI2, MAML3, MAP2, MAPK8, MARCHF1, MBD5, MED13L, MEF2C, MEIS2, MLLT3, MN1, MYT1L, NALF1, NAV3, NBEA, NEDD4L, NEGR1, NELL2, NEO1, NEUROD2, NEXMIF, NFIB, NHSL1, NKAIN2, NLGN1, NLGN4Y, NMNAT2, NREP, NRG3, NRP1, NRXN1, NTM, OPCML, PALMD, PBX1, PCDH7, PDE1A, PDE1C, PDE4D, PGAP1, PGK1, PID1, PIK3R1, PKIA, PLCB1, PLEKHA5, PLPPR1, PLPPR5, PLXNA2, PLXNA4, POU3F2, POU3F3, PPFIA2, PPP2R2B, PPP2R3A, PRKCE, PRKG1, PTMA, PTPN4, PTPRD, PTPRG, PTPRK, PTPRN2, PTPRO, PTPRS, R3HDM1, RAPGEF2, RASA1, RASGRP1, RBFOX1, RBFOX2, RERE, RGS7, ROBO1, RTN1, RUNX1T1, SATB2, SBF2, SCFD2, SEMA3C, SEMA6D, SETBP1, SEZ6L, SGIP1, SH3RF3, SHANK2, SHTN1, SIPA1L3, SLA, SLC22A23, SLC24A2, SLC44A5, SLC4A10, SLC4A4, SLC8A1, SNAP25, SNAP91, SORBS1, SORBS2, SOS1, SOX11, SOX5, SPIRE1, SRGAP1, SRGAP3, SRRM4, SSBP2, STMN2, STXBP1, SYT1, TAFA1, TENM4, TFDP2, TIAM2, TMEM108, TNIK, TNRC6B, TRIM2, TRIO, TSC22D1, TSPAN5, TTC28, UBE3A, UNC5D, UNC79, VCAN, ZBTB18, ZC2HC1A, ZEB2, ZNF292, ZNF462, ZNF608, ZNF704, ZNF804A, ZSWIM6

Column: 41586_2026_10877_MOESM15_ESM.xlsx-9mo_-_CDM4-Unnamed_54
Genes (442): ACTB, ACTG1, ALYREF, ANAPC11, ANKUB1, ANP32A, ANP32B, ANP32E, APOLD1, ARHGAP11B, ARL6IP1, ARL6IP6, ASCL1, ASPM, ATAD2, ATAD5, ATP5F1B, ATP5MG, BANF1, BARD1, BAZ1A, BAZ1B, BIRC5, BRIP1, BTF3, BTG3, BUB1B, BUB3, C12orf57, C21orf58, CACYBP, CALM2, CALM3, CARHSP1, CBX1, CBX3, CBX5, CCDC167, CCNB1, CCNB2, CCND2, CCT2, CCT5, CCT6A, CDK1, CDK5RAP2, CDK6, CDKAL1, CDKN2C, CDKN3, CEMIP2, CENPE, CENPF, CENPH, CENPK, CENPN, CENPP, CENPU, CENPV, CENPW, CENPX, CEP128, CEP135, CFL1, CHEK1, CKAP2, CKAP5, CKB, CKS1B, CKS2, CLSPN, CMC2, CNTLN, COX5A, COX8A, CRB1, CTCF, DBF4, DCTN3, DCXR, DDX39A, DDX5, DEK, DEPDC1B, DIAPH3, DLGAP5, DLX1, DLX2, DNAJC9, DNMT1, DPYSL3, DTL, DTYMK, DUT, DYNLL1, E2F3, ECT2, EDF1, EEF1B2, EEF1D, ELOB, ENY2, ERH, ESCO2, ESR2, EXOSC8, EZH2, FABP5, FANCI, FAU, FBXL5, FBXO5, FKBP3, FUS, GAD2, GAPDH, GGH, GLCCI1, GMNN, GNG4, GNG5, GPSM2, GPX4, GSTP1, GTSE1, H1-10, H1-2, H1-3, H1-4, H1-5, H2AX, H2AZ1, H2AZ2, H3-3A, H3C2, H4C3, HAT1, HDAC2, HDGF, HELLS, HES6, HINT1, HMGB1, HMGB2, HMGB3, HMGN1, HMGN2, HNRNPA0, HNRNPA1, HNRNPA2B1, HNRNPA3, HNRNPAB, HNRNPD, HNRNPDL, HNRNPH1, HNRNPH3, HNRNPK, HNRNPM, HNRNPR, HNRNPU, HP1BP3, HSP90AA1, HSP90AB1, HSP90B1, HSPD1, IER2, IGF2BP3, ILF2, INSM1, JPT1, KHDRBS1, KIF11, KIF14, KIF15, KIF18B, KIF20B, KIF4A, KIF5B, KNL1, KPNA2, KPNB1, LBR, LCORL, LDHB, LGALS1, LMNB1, LSM2, LSM3, LSM4, LSM5, LSM7, LSM8, MACROH2A1, MAD2L1, MAGI1, MAGOH, MARCKS, MAZ, MCM7, MCUB, MELK, MIS18BP1, MKI67, MMS22L, MND1, MRPL51, MYL6, MZT1, MZT2B, NAP1L1, NASP, NCAPD3, NCAPG, NCAPG2, NDC80, NDUFA6, NDUFB11, NFIC, NLGN4X, NME1, NME2, NONO, NPM1, NPY, NSD2, NUCKS1, NUCLEOLIN, NUDCD2, NUDT1, NUF2, NUSAP1, ODC1, OLA1, ORC6, PA2G4, PAFAH1B3, PAK3, PARP1, PBK, PCLAF, PCNA, PDCD5, PDGFRA, PEG10, PFDN2, PFN1, PFN2, PIN1, PPDPF, PPIA, PPM1G, PPP1R14B, PRC1, PRDX2, PRIM2, PRKDC, PSIP1, PSMA2, PSMA4, PSMA7, PSMC3, PTGES3, PTMA, PTMS, PTTG1, RAB3IP, RACGAP1, RACK1, RAD21, RAD51AP1, RAD51B, RAN, RANBP1, RASD1, RBBP4, RBL1, RBM8A, RBMX, RBX1, RDX, RFC3, RHOBTB3, RNASEH2B, RND3, RPA3, RPL10, RPL10A, RPL11, RPL12, RPL13, RPL13A, RPL14, RPL15, RPL17, RPL18, RPL18A, RPL19, RPL21, RPL22, RPL23, RPL23A, RPL24, RPL26, RPL27, RPL27A, RPL28, RPL29, RPL3, RPL30, RPL31, RPL32, RPL35, RPL35A, RPL36, RPL36A, RPL37, RPL37A, RPL38, RPL39, RPL41, RPL6, RPL7, RPL7A, RPL8, RPL9, RPLP0, RPLP1, RPLP2, RPN2, RPS10, RPS11, RPS12, RPS13, RPS14, RPS15, RPS15A, RPS16, RPS17, RPS18, RPS19, RPS2, RPS20, RPS21, RPS23, RPS24, RPS25, RPS26, RPS27, RPS27A, RPS27L, RPS28, RPS29, RPS3, RPS3A, RPS4X, RPS5, RPS6, RPS7, RPS8, RPS9, RPSA, RRM1, RRM2, RTKN2, RTRAF, SAP30, SEM1, SERBP1, SERINC5, SET, SFPQ, SGO1, SGO2, SIVA1, SKA2, SLC25A12, SMC1A, SMC2, SMC3, SMC4, SMOC1, SMS, SNRPB, SNRPD1, SNRPD2, SNRPE, SNRPF, SNRPG, SOX4, SPC25, SRI, SRP9, SRRM1, SRRM2, SRSF10, SRSF2, SRSF3, SRSF7, SRSF9, STAG1, STMN1, SUB1, SUMO1, SUMO2, SUPT16H, SYNE2, TAC3, TACC3, TALDO1, TLE1, TMA7, TMPO, TMSB10, TMSB15A, TMSB4X, TOMM5, TOP2A, TOPBP1, TPI1, TPM4, TPX2, TRA2B, TRIR, TUBA1A, TUBA1B, TUBB, TUBB3, TUBB4B, TYMS, UBA52, UBB, UBE2C, UBE2I, UBE2S, UBE2T, UQCRH, USP1, VRK1, XRCC5, YBX1, ZNF367, ZNF43

Column: 41586_2026_10877_MOESM15_ESM.xlsx-9mo_-_CDM4-Unnamed_62
Genes (265): ADARB2, AFDN, AKAP6, AKAP9, AKT3, ANKIB1, ANKUB1, ARHGAP32, ARID1B, ARL4C, ARL4D, ARX, ASAP1, ATCAY, ATRNL1, ATRX, AUTS2, BASP1, BCL11A, BCL11B, BCL2L14, BEX1, BMERB1, BMPR2, BRINP1, BTG1, C11orf96, CADM1, CAMK2N1, CASK, CCDC112, CCDC88A, CCNI, CD24, CDH2, CENPV, CEP170, CERS6, CHD7, CHD9, CLASP1, CLASP2, CMIP, COX7A2, CRACD, CRLF3, CRMP1, CSNK1E, DAPK1, DCLK2, DCX, DDAH2, DDX5, DIP2C, DLGAP4, DLX1, DLX2, DLX5, DNAJB6, DPYSL3, DPYSL5, DSCAML1, DYNC1I2, ELAVL3, ELAVL4, ENAH, ENOX1, EPC1, EPHA5, EPHB2, ERBB4, EVL, EXOC6B, FBXO11, FGD4, FNBP1L, FOXN3, FRMD4A, FRY, GAD1, GAD2, GDAP1, GLCCI1, GNAQ, GNB1, GNG2, GPR137C, GRIA1, GSE1, GSTA4, GTF2I, H1-10, H3-3A, HDAC2, HECTD4, HERC1, HIP1, HMGN2, HNRNPDL, HNRNPK, IGF1R, JAKMIP2, JMJD1C, JPT1, KALRN, KANSL1, KAT6B, KCNH7, KDM5B, KHDRBS1, KIAA0408, KIAA1328, KIDINS220, KIF2A, KIRREL3, KLC1, KLF12, KLF7, KLHL7, KMT2E, KMT5B, LCOR, LRRC7, MACO1, MAGI1, MAGI3, MAML3, MAP1B, MAP2, MAPK8, MARCHF1, MARCKSL1, MBD5, MBOAT2, MCUB, MEST, METAP1D, MEX3A, MLLT11, MLLT3, MSRA, MTSS1, MYCBP2, MYT1L, NAV3, NCAM1, NEDD4L, NFIB, NOL4, NREP, NRXN1, NRXN3, NSG2, NXN, OLA1, PAFAH1B3, PAK2, PAK3, PAX6, PBRM1, PBX1, PDE4D, PDZRN3, PEG10, PFN2, PHACTR4, PHF14, PKIA, PLCB1, PLCB4, PLS3, PPM1E, PPP1R14B, PPP2R5E, PRKCA, PTBP3, PTMS, PTPRD, PTPRN2, PTPRS, RASA1, RASAL2, RBFOX2, RERE, RIPOR2, RND3, RNF130, RNF24, ROBO2, RPAIN, RPL10, RPL11, RPL18A, RPL22, RPL30, RPL34, RPL37, RPL37A, RPL38, RPL9, RPS11, RPS13, RPS15A, RPS21, RPS27, RPS29, RSBN1L, RTN1, SCG3, SCGN, SEMA3C, SERINC5, SLAIN1, SLC25A12, SLCO5A1, SMARCA4, SMOC1, SNTG1, SOBP, SOX11, SOX4, SOX6, SP8, SSH2, ST18, ST8SIA5, STAG1, STMN1, STMN2, STMN4, SUMO2, SVBP, SYT1, TCF12, TCF4, TET1, TIAM1, TIAM2, TLE5, TMEFF1, TMEFF2, TMEM131L, TMEM178B, TMSB10, TMSB15A, TMTC2, TNRC6C, TOX3, TRIM13, TSC22D1, TTC3, TUBA1A, TUBB, TUBB2A, TUBB2B, TUBB3, UNC79, YWHAG, ZC2HC1A, ZEB2, ZNF292, ZNF428, ZNF609, ZNF704, ZSWIM5

Column: 41586_2026_10877_MOESM15_ESM.xlsx-9mo_-_CDM4-Unnamed_70
Genes (224): ACVR2A, ADAMTS6, AKNAD1, ANKRD6, APBA2, APEX1, ARHGAP24, ASCL1, ATP5MC2, BAZ1A, BAZ2B, BTF3, BTG2, CACNA2D1, CCND2, CDK6, CDYL, CECR2, CEMIP2, CEP83, CHD7, CKB, CLSTN2, COLGALT2, CRB1, CRY1, CSMD1, DDX24, DDX5, DLL1, DLL3, DPYSL3, DSCAML1, DSEL, EEF1A1, EEF1B2, EEF1D, EEF1G, EGFR, EIF3E, EIF4A1, ENC1, EPHA4, FABP5, FAM110B, FAU, FBXL17, FRMD4A, GADD45G, GAS1, GLCCI1, GRIK2, GSG1L, H3-3A, HES6, HNRNPA1, HNRNPAB, HNRNPC, HSP90AB1, IER2, IGFBP5, JAM3, KCNIP4, LAPTM4B, LDHB, LDLRAD3, LSM7, MAGI1, MAML2, MAP2, MARCHF1, MARCKS, MLLT3, MOB3B, MOXD1, MT-CO2, MT-CO3, MTAP, NACA, NFIX, NIN, NKAIN3, NLGN4X, NME1, NME2, NOVA1, NPM1, NTM, NUCLEOLIN, ODC1, PABPC1, PAK3, PID1, PLXNA2, PLXNC1, POU3F2, PPIA, PPP1R14B, PRDX4, PSD3, PSMA4, PTMA, PTPRK, PTPRS, RACK1, RAN, RASD1, RBMX, RBPJ, RDX, RFX4, RHOBTB3, RNASEH2B, RPL10, RPL10A, RPL11, RPL12, RPL13, RPL13A, RPL14, RPL15, RPL17, RPL18, RPL18A, RPL19, RPL21, RPL22, RPL23, RPL23A, RPL24, RPL26, RPL27, RPL27A, RPL28, RPL29, RPL3, RPL30, RPL31, RPL32, RPL34, RPL35, RPL35A, RPL36, RPL36A, RPL36AL, RPL37, RPL37A, RPL38, RPL39, RPL4, RPL41, RPL5, RPL6, RPL7, RPL7A, RPL8, RPL9, RPLP0, RPLP1, RPLP2, RPN2, RPS10, RPS11, RPS12, RPS13, RPS14, RPS15, RPS15A, RPS16, RPS17, RPS18, RPS19, RPS2, RPS20, RPS21, RPS23, RPS24, RPS25, RPS26, RPS27, RPS27A, RPS27L, RPS28, RPS29, RPS3, RPS3A, RPS4X, RPS4Y1, RPS5, RPS6, RPS7, RPS8, RPS9, RPSA, SERINC5, SET, SEZ6L, SFPQ, SLC24A3, SLC25A3, SMARCC1, SMS, SNCAIP, SNRPD1, SNRPE, SOX4, SRI, SSBP3, SSR2, TCF12, TFDP2, TLE1, TLK1, TPT1, TRIM13, UBA52, UQCRB, UQCRH, YBX1, ZBTB20, ZC3H12C, ZEB1, ZFPM2, ZMIZ1

Column: 41586_2026_10877_MOESM15_ESM.xlsx-9mo_-_CDM4-Unnamed_78
Genes (338): ACTB, ACTG1, ANXA1, ANXA5, AP1S2, AQP4, ARID5B, ARL6IP5, ARLN, ARPC3, ATOX1, ATP1B2, ATP5F1D, ATP5F1E, ATP5MC2, ATP5MC3, ATP5ME, ATP5MF, ATP5MG, ATP5MK, ATP5PF, ATP6V0E1, ATP6V1F, ATP6V1G1, ATRAID, B2M, BBLN, BEX3, BHLHE40, BLOC1S1, BLVRB, BRI3, BRK1, BTF3, C18orf32, C19orf53, C1QL1, C1orf122, CALD1, CALR, CD151, CD44, CD63, CD81, CD9, CD99, CDK2AP1, CEBPD, CFI, CFL1, CIAO2B, CIRBP, CKB, CLIC1, CLU, CNN3, COMMD6, COPS9, COX4I1, COX5B, COX6A1, COX6B1, COX6C, COX7B, COX7C, COX8A, COXFA4, CRYAB, CSTB, CTSH, CUTA, CXCL14, CXXC5, CYSTM1, DAD1, DBI, DDT, DRAP1, DSTN, DYNLL1, DYNLT1, EDF1, EEF1A1, EEF1B2, EEF1D, EEF1G, EEF2, EGR1, EIF1, ELOB, EMP3, F3, FABP5, FABP7, FAU, FIS1, FOS, FTH1, FTL, GABARAP, GABARAPL2, GALNT17, GAP43, GAPDH, GCSH, GFAP, GLIS3, GNAI2, GNG5, GPM6B, GPX4, GSTP1, GUK1, HINT1, HMGCS1, HMGN3, HOPX, HSBP1, HSP90B1, HSPA5, HSPB1, HSPE1, HTRA1, ID1, ID3, ID4, IFITM3, IGFBP2, IGFBP5, IGFBP7, IMMP2L, ITGB1, ITM2B, JUND, KDELR1, LAMTOR1, LAMTOR4, LAMTOR5, LDHB, LGALS1, LGALS3, LIMA1, LMO4, LYST, METRN, MGST3, MICOS10, MIF, MSMO1, MT-CO1, MYL12B, MYL6, MZT2B, NACA, NAV1, NCAN, NDUFA11, NDUFA13, NDUFA7, NDUFB2, NDUFB4, NDUFB5, NDUFC2, NDUFS5, NEDD8, NENF, NME2, NME3, NOP10, NPC2, OAZ1, OST4, PARK7, PDIA6, PEBP1, PFDN5, PFN1, PHPT1, PLAAT3, PMP22, POLR2L, POMP, PON2, PPDPF, PPIA, PPIB, PPP1CB, PRDX1, PRDX5, PRDX6, PSAP, PSMA7, PSMB1, PSMB5, PTN, PTPRZ1, RABAC1, RACK1, RHEB, RHOA, RHOC, RNASEK, RNF7, RPL10, RPL10A, RPL11, RPL12, RPL13, RPL13A, RPL14, RPL15, RPL17, RPL18, RPL18A, RPL19, RPL21, RPL22, RPL23, RPL23A, RPL24, RPL26, RPL27, RPL27A, RPL28, RPL29, RPL3, RPL30, RPL31, RPL32, RPL34, RPL35, RPL35A, RPL36, RPL36A, RPL36AL, RPL37, RPL37A, RPL39, RPL41, RPL5, RPL6, RPL7, RPL7A, RPL8, RPL9, RPLP0, RPLP1, RPLP2, RPS10, RPS12, RPS13, RPS14, RPS15, RPS15A, RPS16, RPS17, RPS18, RPS19, RPS2, RPS20, RPS23, RPS24, RPS25, RPS26, RPS27, RPS27A, RPS27L, RPS28, RPS29, RPS3, RPS3A, RPS4X, RPS4Y1, RPS5, RPS6, RPS7, RPS8, RPS9, RPSA, S100A10, S100A11, S100A16, S100A6, S100B, SAT1, SAT2, SCP2, SCRG1, SDCBP, SEC11A, SEC61B, SEC61G, SELENOH, SELENOK, SELENOW, SEMA5A, SEPTIN7, SERF2, SF3B6, SH3BGRL3, SHROOM3, SKP1, SLC25A3, SLC25A5, SNRPD2, SNX3, SOD1, SPARC, SPCS1, SPCS2, SQSTM1, SRI, SRP14, TAGLN2, TBCA, TIMP1, TKT, TMA7, TMBIM6, TMED10, TMEM258, TMSB4X, TOMM6, TOMM7, TPI1, TPT1, TSPAN3, TXN, UBA52, UBL5, UQCR10, UQCR11, UQCRB, UQCRH, UQCRQ, VIM, WDR83OS, YWHAE
